Paper: PMC12883852
Source: Rummagene, which extracts columns of genes from supplementary tables. Genes are given as human symbols even where the study used another organism, and not in the table's order.

Column: BLOOD_BLD-2024-027616-mmc1.pdf-7-GAPDH
Genes (11): CD2, CD274, CD69, CD80, CD86, CD8A, EGFR, SDC1, TIGIT, TNFRSF4, TNFRSF9
